Paper: PMC8636686
Gene lists read by software from the paper's tables and supplementary files (Rummagene). Names were converted to human gene symbols, whatever the organism studied; row order is not kept.

Column: DataSheet_1.docx-1-name
Caption: for the study patients were transformed into a log2 scale for differential analysis ( **Supplemental File 2**)  Click here for additional data file
Genes (31): IFNA2 SIGLEC14 EDAR BCAN IGF1 PAK3 GNLY SPINT2 ASAH2 CD80 EPHB2 MIA PTHLH NCR3 GPNMB DSCAM CTSA NRP1 CRTAM CSF3R TGFBR2 RPS3A SNCA CD47 LGALS9 JAML IL4R SIRT2 NRG1 IL5 CX3CL1
